Gene lists read by software from the paper's tables and supplementary files (Rummagene). Names were converted to human gene symbols, whatever the organism studied; row order is not kept.

Genes (1263): SPDYA, CCDC169, MKRN1, PGM1, PHOSPHO2, RPS9, UBL3, RAB4A, ZFPM2, KATNBL1, VPS13A, RC3H1, TAPT1, ZNF420, PMS2, FILIP1L, ENKUR, CEP68, TNFRSF19, KLF3, ATF7IP, BEX3, RPL21, MFAP3, FAM120B, CNOT6L, UGGT2, XPA, FBXO4, SCT, RPL28, ESPN, C1QTNF3, RMP64, TXN2, SOX9, RBMS3, OAZ2, MINAR1, OSGIN2, VEZT, RTL8B, FSD1L, GPD1L, DYNC2LI1, MOB1B, CAP2, SETDB2, GOLM2, BORCS7, ZNF536, RCOR1, SNAP25, BCHE, FAM8A1, RIF1, EIF4B, UPF2, NFKBIL1, TMOD2, PLEKHA8, COG6, FNBP1L, NUDT4, RPS4X, DRAM2, PALMD, IL17RB, SOX11, C11orf71, RPL10A, FBXO25, SMAD9, PHYHIPL, SOX4, DENND4A, NKAIN2, COX11, RPL37, CDKL3, H2BC15, ZNF738, ZDHHC4, ZNF41, ZC2HC1A, MTX3, SPG11, TFDP2, PAN3, SCN2A, ZNF655, FASTKD1, ETFBKMT, TNKS, ZNF91, RPLP1, RAD50, CCND2, ATG9B, MBP, RBM25, RPL30, PRR32, RIMS4, TSPAN12, ZNF300, USP34, AFTPH, AKAP11, NWD1, MPPED2, CTNNBIP1, DTX3L, ANOS1, ATF2, EPM2A, CADM2, FAM229B, ACYP2, RRM2B, TMEM47, GRIA2, ABHD17B, CPLX1, RRAGD, RESF1, CRB1, ZNF160, ATRX, NPY1R, UBTD2, ACOT13, LOXHD1, LRRTM3, ZFP62, ZNF844, PHKB, SMAD4, PRPF38B, CDC37L1, PDE8B, RPL41, PLAG1, SUDS3, ZDHHC17, FBXL4, CCNG1, UBE2W, WDR7, PGAP1, FAM184A, CEP126, OTUB2, NECTIN1, UPF3B, ESRRG, TXNDC16, MSI2, COXFA4L2, PPP1R3A, KLHL15, MRPS14, RPS14, ASCL1, PRL, BTG1, PCP4L1, ZNF529, CHURC1, RPS18, BICRAL, VPS41, POLR3GL, RPS13, BRWD3, FRMD3, MEGF11, VPS54, NRIP1, INPP4B, CFAP61, FAM217B, LANCL1, PDE6A, ZNF391, CSGALNACT1, DNPH1, SLITRK1, FAM174A, NUDT12, ZNF883, ZNF25, MTHFD2L, BTBD3, CEP162, CA10, TMLHE, MOSPD1, HMGCS1, SOS2, SCG3, FUT9, CDKN1B, USP44, PCDH20, OMA1, SLC35F5, ZNF501, BCL7A, RPL39, SYNJ2BP, ZC3H10, PTPRT, TLCD4, RARRES2, PKIA, ZNF32, CRACD, RFXAP, FIGN, FAM151B, GAREM1, FXR1, WARS2, PEX1, ZEB2, ZNF484, LMBRD1, RNF217, SENP8, RPL22, VAMP8, COL6A6, CDKL2, PRMT9, PDCD4, B2M, MLLT11, FBXL5, C3orf70, MATN2, DNAJC28, ATP5PD, TRAPPC2L, ICA1L, CDIN1, SPATA13, NME5, ITGA8, HSPB6, HOOK1, KRIT1, ADAM28, AK3, QTMAN, ZFAND6, RPL29, TRNT1, KAT2B, ZFP37, SLAIN1, NDUFA1, MDH1B, TMEM170A, MAP2, ZNF556, HEY2, LINGO1, ZHX1, DCAF10, SLN, CHMP3, FBXO16, CPM, H2AC6, KCNQ3, SERGEF, NR2F2, KDM3A, CARF, SNTB1, KLF5, FAM227B, CNOT4, SCRN3, OPTN, CTSS, CIB2, TAFA4, DTWD1, MTUS2, CRPPA, SESN3, ARSK, ZNF608, BEX2, ADAMTS20, XPR1, SLC25A53, ELMOD1, ZNF616, RPL4, USF3, STX7, CFAP418, DMAC2L, TOX3, OTUD1, ZFHX4, COMMD6, THRB, STXBP4, TMEM9B, ANAPC16, ZNF136, RNF32, SCML2, CD200, ZFAND5, PLA2G12A, GNPAT, ZNF382, SCAPER, DENND1B, CDH10, TMEM35B, RAPGEF4, RSRC2, MTIF3, PREPL, DGKB, MAP3K7CL, GPR137C, LIX1, TMCC3, KIAA1958, DAAM1, SYCP3, ASB7, GRIK1, KICS2, CEP112, ITPR2, PIGP, PGBD2, C2CD5, DBI, RSPO3, SPAST, DIPK2A, MB21D2, RPS4Y1, FBXL17, PPARGC1A, SALL3, JMY, ZNF229, WDR5B, RPS3A, SFT2D3, TEC, KBTBD11, KIRREL3, RC3H2, CEP290, UQCC6, RPL7A, TRERF1, NSUN4, RPL18A, HEY1, HIBCH, CCDC102B, JAKMIP2, CEP70, HDHD2, MYCN, ATP5MJ, RPL17-C18orf32, H1-0, ZNF566, ZNF385C, TRIM9, SPMIP4, LGALSL, USP46, RHOBTB3, SNAPC3, NDNF, MEF2A, SHISAL1, CBLN2, IL7, SH3BGRL2, CREBRF, CHL1, TCAP, MIMS2, HMGN5, ZNF674, OPCML, ZBED5, RGS9, SYT13, MMAA, FAM187A, UCP2, ZFY, METTL25, CELF2, PDE4D, BTG2, SPX, EFCAB14, IFT80, FGF4, GOLPH3L, PLEKHG1, ZNF626, TTC9C, LDAH, ST6GALNAC3, LMO3, DCUN1D3, RPL17, PLAAT1, ZNF691, BCAN, YAF2, PABPC4L, TBCEL, FSCN3, RPS29, RBM41, MDGA2, LTA4H, CACNB2, EPM2AIP1, TCEAL1, CCDC186, PPP2R3A, IGSF10, MCU, FAM3C, CDH8, P3R3URF-PIK3R3, ABHD6, KLHL27, PNRC1, ZYG11B, SLC3A1, PITX2, GPATCH2L, ELOVL2, ZNF250, ZBTB34, SLC1A1, PTGFR, SBK2, DIRAS2, PAX6, ST8SIA1, TRMT13, COX6C, SPATA7, XRN1, KANSL1L, PCSK2, THOC2, SNX27, ZNF678, ARID4A, MEOX1, NELL2, RPL18, ZNF268, ZNF214, ZNF532, ROR1, RMDN2, RWDD3, FMN2, ABI3BP, KRABD5, COX7B, AP3S2, NELL1, OMD, HOXA2, DNAJB14, ZNF462, CREB5, ANKRD26, MLH3, TLCD4-RWDD3, ERCC6L2, GPATCH2, ZNF443, NIPSNAP2, ARL4A, COMMD3, IRX2, STAU2, LMBR1, GNAI1, TMEM17, STX17, EEF1AKMT3, PPP1R14C, DNAH7, CFL2, NIPAL3, TMEM167B, YPEL5, TCEAL4, PCSK6, LPAR6, JAZF1, TMEM67, DACH1, ZNF81, ZNF557, VHL, PTGR1, CCDC121, HECTD2, MLLT10, FAM181B, ZNF253, EML5, SLITRK2, TRAM1L1, EXOSC7, PROS1, SH3D19, LINS1, LRBA, MAN1A1, ARHGAP42, EEF1G, CLVS2, ARL1, FBXO34, TAFA2, S100B, NRARP, COX6B1, HPCA, C16orf46, KCNK10, ZFP30, ZNF286A, TRAPPC11, CCDC169-SOHLH2, DMC1, ZNF493, RPS6KA5, MYEF2, ISM1, ARFGEF1, HMG20A, MRS2, ZEB1, RPL26, CAVIN2, DHFR2, FKBP3, TET3, KCNF1, SOX5, ACYP1, SDHC, KLF12, ACAT1, IL16, DORIP1, LINC02210-CRHR1, DENND5B, PRKACA, BCL11A, ETNK1, AK7, CFDP1, GABRB3, ANKS1B, SH3BGRL, CBS, MSMO1, ACKR3, PDE11A, KCND2, ZCCHC3, RPL27A, WASF3, ADAM22, MYMX, LMX1B, NGLY1, MACROD1, MTRES1, CSPG5, NRG4, SH3GL2, MED12L, ZNF302, SIAH3, IFT81, GCH1, RPL7, ZNF808, CACNG7, BACH1, RFX3, CREG1, NRXN1, SPAG16, ID4, DIPK1A, SEPSECS, CALN1, RPS23, ZNF280D, PNMA8A, EPC2, DRC9, NDUFB5, PEG3, SALL1, TDO2, LRIF1, NRCAM, CHRDL1, MINDY2, B3GNT2, THAP2, ZNF658, SHC3, CUL5, CYB5A, RPL11, CABP7, RGS7BP, ZNRF2, MYOD1, TXLNB, ARV1, ATP5PO, SLC24A5, SYNC, ZNF506, CAB39L, STOX2, CES2, ZNF175, GRM5, ZNF117, SAMD13, DNAJC18, KRT40, BDKRB2, RPS11, TRIM67, MAK, KIF24, TCF4, PCDH15, GPM6A, ST6GALNAC5, DET1, HYCC2, CD47, ITGB8, DRC8, EFEMP1, LRRC3B, TBC1D12, ETFRF1, TTLL7, ZNF195, ZBED8L, WDR26, KYAT3, NFATC2, SYNPO, LZTFL1, TRAF6, REL, RASSF8, STRIT1, NIPSNAP3A, VSTM2A, EEA1, CCSER1, ADGRG2, RIMKLA, PRUNE1, RAB2B, C1orf115, BCL11B, PIKFYVE, BRD10, RBFA, ZNF431, GDAP1, RPS25, FCHSD2, CYYR1, TRIM69, TCF12, MAPT, HTR2A, CASD1, HLX, NRAP, RCOR3, PARP16, PPFIA2, CEPT1, NR3C1, PRDM5, ZNF20, RELL1, PEX2, PLP1, ZNF181, PM20D2, TNIK, RPL31, DYRK1A, FITM1, EEF1A1, ZNF285, NLRP1, NRN1, MYL2, FAM228B, ANKRD17, C22orf15, CSPP1, HOXD8, SOX21, OXR1, SNX13, AK9, CCNG2, GALNTL6, TRIP11, ZKSCAN8, CNTD1, PRPF39, ABI2, HELZ, CYB5R4, STK3, CHN2, CFAP300, MAP2K5, BMPR1A, GPSM2, MBTD1, ZNF737, INTS2, PCDH11X, ZC3HAV1L, MPC1, ZNF396, DENND6A, TCEAL7, S1PR1, ZNF677, LRRD1, NTRK2, KRCC1, RPS27A, KIF17, MAGEF1, TUBA1A, SCAMP1, CYP1B1, HELQ, ZIM2, LPAR4, SLITRK6, SPATA17, LRCH1, CSRNP3, ANKRD12, ZNG1B, AQP11, REXO4, CACNB4, EGLN3, MAN1A2, ZMYM2, TMEM161B, TNFAIP6, ZNF510, CELF1, CASP1, RPL32, KIAA0825, RNF13, RIMKLB, GABRA2, MAOA, IRAK3, DSCAM, B3GAT1, SRSF11, TOB2, TPT1, ZNF329, PCYT1B, RAB3A, KPNA5, LRRC7, RPS27, HECA, RHCE, LRRC75A, ZNF880, TDRP, ITSN1, RAP2A, TRIM23, ZNF34, MARK1, GPM6B, ZNF624, MBLAC2, SECISBP2L, POPDC3, PELI2, TSEN2, INA, EIF3E, ZNF879, CMTR2, UBR3, C5orf15, RPL15, CA9, AMN1, CEP85L, PARP8, KLRG1, PPP4R4, IAH1, ESRP1, DUSP19, FGF7, EIF3L, MXI1, ARL6IP5, BMP7, SLC35G1, USP25, PRRG3, GRIN3A, SHTN1, CHIC1, ZNF254, RGS6, PEG10, CIPC, XIRP2, EDN3, ZC3H8, SMAD1, SC5D, BMERB1, DLD, GPLD1, GBX2, ZNF429, SLC5A12, PHC3, LMX1A, TCF7L2, CRYAB, CCNT2, FGFR3, TUNAR, DPH5, ZBTB41, SNX24, TUBA4A, SLC35A5, ANKRD65, RND1, CLDN1, CCNB1IP1, MPC2, INTS6, FAM161A, MSTN, CA14, CGGBP1, ZNF791, DEGS2, RPL34, VSNL1, RMND5A, YIPF7, ANGPT1, ZNF141, RPL37A, TMEM243, LRCH2, GATM, FBXO48, MTNAP1, FGF13, SSBP3, DTWD2, PLA2G3, CEP350, WDSUB1, ZNF8, MECP2, ING2, ALDH7A1, FGD4, CEP83, ZNF518A, ZNF708, TMEM135, HDX, PPP2R2B, IFTAP, GUCY1A1, MCHR1, SCP2, RPRD1A, VEGFA, RPL35A, UBE2E2, ARHGAP12, PDHA1, ZNF197, OCIAD1, VASH2, DCAF6, ZNF24, RPS6, SPAG6, USP53, ZNF552, PLEKHG7, GLIPR2, SUSD4, TRPM3, ZNF527, WNT4, LSM14B, KLHL28, ZNF12, SRGAP2C, P2RY1, FZD3, ACSM3, ZC3H6, CORIN, SYT14, SVBP, RASSF9, ARLN, PRKG1, ZNF140, NEMF, ANKRD46, PLCL1, ZNF182, SBSPON, FAM185A, LITAF, OFD1, KCNIP1, FABP7, CD4, DZIP3, ZNF223, UQCRB, ZNF704, TSC22D2, POU3F2, MRPL33, SAMD9, WIPF2, VWC2, RPL36A, FBXO15, SLITRK4, ZBTB10, ZDHHC15, PRIMA1, IL1RAP, SOX3, DYM, PPP2R5A, SERF2, RAB33B, TMEM170B, MT3, SREK1, PPP1R1A, SLC16A10, NLK, BRWD1, B3GALT2, ZFYVE16, RPS15A, RPL9, FAM135A, C9orf72, RPL12, ELMOD2, ALKAL2, MRPL45, TUG1, KLHDC10, STK38L, RPL27, ZNF287, FGGY, NPAS3, COX7C, ACADSB, CRBN, TRIQK, SLITRK5, ACBD3, GRIN2A, PPCS, APPBP2, ALG10B, RPL3, TMEM106B, ZBTB26, AMACR, SLC25A6, USP28, DAB1, WNK3, SNTB2, METTL8, RPS28, ACBD7, RBM43, ZNF470, HINT3, MSANTD4, AKAP7, RAG2, POU3F3, ZNF776, SLC25A36, IRX1, FPGT, KLHDC2, RALGPS2, KAT14, DRGX, XKR5, SHROOM3, IQUB, AASDH, HOMER1, CXADR, INS-IGF2, PLEKHB1, ATG10, ZSCAN20, RGS2, PELI1, ZNF615, CAMLG, ZNF709, TNFSF13B, IRX5, NUDT14, ABCB5, XKR6, TRAPPC6B, PRDM2, ACTR3B, MGAT4A, RPL23, UBE2E3, INSIG1, ZMYM4, ADARB2, TBX18, SASH1, FTO, BRK1, NUDT7, LGALS3, RNF19A, ATP6V1F, PDE2A, CLDN22, ELAVL4, ARL15, PNMA2, ATP5ME, RPS3, COMMD3-BMI1, PRELP, CD101, CYP51A1, RMDN1, KCNMB2, GBP2, PLEKHA1, KANK4, MIER3, NAA16, ETV1, RANBP3L, RORA, RUBCNL, KIAA0408, KCNK15, RNASET2, UQCR10, FAM167A, FAM76A, JAK2, FNTA, TECRL, MED11, RNF103-CHMP3, RGS16, NCOA7, CFAP68, HOXB4, PIK3C3, TIMM10B, DNAJC27, HOXB8, EXOC6, HMGN3, ZNF416, PAXBP1, TPPP3, POTEF, GFRA2, PIR, GID4, MLLT3, PPP1CB, KLLN, SCYL3, LRRN3, RPS6KA6, CCDC126, MOSMO, ZBTB8A, HSF2, ZBTB37, GUCY1A2, PTPN4, PDE9A, LAMP5, CDK15, PHF20L1, FAM120C, SCAI, WSCD2, C5orf24, RIOX2, PTEN, SOX2, GOPC, PREX2, SMIM20, ST8SIA4, SOX8, HFM1, ASB8, KCNS3, CTNNA3, GNG2, MICU1, ZNF780A, POLR1D, RNF180, USP47, NCK2, UBE3D, ELF2, USP51, GOLGA4, ACSL6, DEPDC7, TCAIM, KLHL13, MSX1, ZNF438, NAB1, ABCC2, MAPDA, STRADB, FDPS, CIMAP3, PURG, ADGRB3, ZNF891, EIF1AY, SAMTOR, SPAG1, MMRN1, AUH, MBOAT2, DNAH6, STARD4, GPATCH1, PROX1, FYRD1, PSD3, ARRDC4, PHF10, MTM1, TLE2, DPY19L4, POU6F2, ZNF225, SNX16, CCDC160, RPL5, MGST1, ZNF264, PPP2R2C, USO1, SOS1, CCNJL, QKI, KBTBD7, ZNF395, PIAS2, ZNF572, ERBB4, N4BP1, UBXN2B, FGFR2, RPS8, ZNF280C, RPL36A-HNRNPH2, ZNF570, ZNF322, MYCL, NTF3, NOA1, KDR, ZKSCAN3, NDUFA8, ACSL3, TAOK3, CA5B, TMX4, C18orf32, ZNF613
Column: elife-76649-supp1.xlsx-14_FILT-0_2-cluster-6-gene_name

Genes (1320): ATP2B4, PDGFRB, RTN4RL1, RXRA, SYNGAP1, RHPN1, DNAH10, NAT9, PLA2G4B, MED23, WDR27, DYSF, C12orf57, POGLUT1, CMTM8, PTGES3L-AARSD1, MAB21L2, ANGEL1, LHX4, CACNA1S, ZNF337, LLGL1, PKD2, SAXO4, TMEM213, AP3B2, RASD1, NBPF19, SFRP1, TIPE1, FBXL2, ICOSLG, DND1, ZNF446, LEAP2, CES4A, CACFD1, CHAD, GRM2, RTN2, HSD11B2, PCDHGC4, MUC20, GPX4, ITIH4, SFRP4, MYH14, PSPN, METTL25B, SNPH, SLC7A3, PHYHD1, TUBG2, ZNF497, CYB5D1, TMEM151B, TADA2B, ZNF587, PCDHGB7, UNC119, IL10RB, SNTA1, ACTN3, PRDM15, GBA2, HCN3, GABBR1, ZNF440, EVC2, PRRT2, FAM229A, MICAL3, DHRS1, WDTC1, CASTOR1, DMPK, TAF8, CNTN3, AIG1, ISLR2, CERCAM, CELF5, SUGP2, CILP2, ALAD, ERMAP, MAN2C1, CHRD, KIF26A, SCN5A, PCDHGA7, TECPR2, BRD1, PCDHGA12, USP40, EBF2, SPPL2B, ZNF703, SATB2, MAP1LC3A, SCRG1, DISP3, VWA5B2, HYAL1, FAM89B, MINDY4, PTH1R, VSIG10L, MTMR3, COL16A1, LGALS9, CLTCL1, CRELD1, ARHGAP44, GSTZ1, FOXH1, C19orf25, ACER2, HIC1, ABCC8, ARHGEF7, ABCC5, LRRC75B, AADAT, CACNA1C, PGPEP1, DEDD, GPR173, SULT4A1, OGDHL, FAM234B, PHETA1, LMBR1L, ABCA2, IQSEC3, MAGED2, TBC1D16, ENTREP1, PSMB8, ZNF547, ADCY9, FBLN1, SYPL2, ANKRD13B, NISCH, MANBA, HOXA5, MAP3K10, EXTL1, CARNS1, RASGRF2, CLSTN3, PLAC9, PDZD7, HOXB5, PTGDS, AP1G2, ZNF318, SMARCD3, ZFYVE26, NID2, TMEM86A, NEIL1, MATCAP1, GPD1, MAP3K12, PCDHGA9, ABCA4, DAG1, MRGPRF, COL5A3, AMT, PILRA, GLMP, UBE4B, CDC42EP5, CRABP1, PROX2, ENGASE, IFITM3, ZBTB40, TP53I11, ZBTB12, SECTM1, ADRA2B, RAB3IP, TMEM158, ZNF789, PCDHGB2, AGAP9, ANGPTL6, LTBP3, STAT2, ZNF692, DXO, MDGA1, BDH1, MCRIP2, ASIC3, GPT, NUPR1, JMJD7-PLA2G4B, VASH1, ADAM11, TYRO3, CFAP410, GALNT7, HCN4, MID1IP1, EGFL8, TMEM59, FSCN2, IL18BP, USP6, C15orf62, LENG8, WNK4, MMP19, SLC43A1, C1QTNF1, ADCY8, PROB1, EBLN2, MYOM3, GALNT16, SEC16B, NAA38, ZBTB42, TM2D3, PARP14, INPPL1, ARHGEF37, ALDH1L2, ADAMTS15, GSDMB, ZDHHC1, EDA2R, CHPF, PTDSS2, ANO8, WHR1, NBAS, RPP25L, ADAMTS17, PALD1, SLC25A29, CCNL2, DMWD, NPRL2, SLC25A18, PIGV, FRAS1, CFAP251, AJM1, ZGLP1, TMEM219, KMT5C, SPATA20, HEXD, SP110, NR1H3, ZFAT, MYO15B, FAT2, IFITM1, ADGRL1, LDLRAD2, SIN3B, ACTR1B, HSF4, KCNAB2, BCAM, SLC6A13, DPYD, ZNF862, ANXA6, TSSK3, MYO18B, POPDC2, ECH1, PSEN2, CHRNB1, TBKBP1, PGAP3, AP5S1, PHF21B, PPM1M, COLQ, MYOM2, PGAP2, INCA1, CBX7, ZNF764, LZTR1, ARID3A, KLHL36, ZNF251, SLC67A1, SCN4B, CTSH, ATP5F1A, EMP2, SORCS1, SPTAN1, TMED4, SLC44A3, NAAA, CADM4, TRIM22, COL5A1, ANKS3, JUP, ZNF513, EPHX1, GRIK3, EPDR1, MAPKBP1, MCOLN3, NDN, PHPT1, MIB2, MYH7, FAM171A2, ORMDL3, KIAA0319L, BRSK1, EGR2, L3MBTL1, LGALS3BP, TMEM179, SLC33A2, ZBTB22, B4GAT1, TMEM59L, SIX5, PCDHGA8, ELMOD3, XIRP1, ANKZF1, EIF2B5, NFATC4, TYW1B, TMUB2, SEC31B, B4GALNT1, FBXO44, SARM1, NFE2L1, TNK1, IDNK, MPST, GPR162, IGFN1, FCSK, PLEKHA7, KMT2D, IZUMO4, ABCD4, H6PD, NADSYN1, NOTCH1, HGSNAT, SETD4, LRRC4B, C17orf107, MAST3, MAN2B1, ZNF132, UBE4A, MAMDC4, ADAMTS10, NBPF12, PPM1N, ZNF135, TPCN2, GJA5, MPZL1, CACNG4, SERPINF1, SUSD6, DNHD1, PSD, CLCN6, KLC4, ANGPTL8, SLCO4A1, DMTN, SLC22A17, CLDN15, ITGA2, TOM1, CELSR3, EXD3, ZBTB4, PRX, RBM6, TMTC4, COL9A3, C12orf42, APP, ANKRD34A, FCHO1, HRC, COPZ2, SPATA31H1, ERMARD, MOB3C, NEK10, USP35, CACNA2D2, DNAH1, PLTP, TIRAP, RNF175, MTLN, KCND1, ECEL1, RHOF, JMJD7, FAM20A, HEMK1, PRKRIP1, RASL11A, BRICD5, GCHFR, PCDHGA11, ASGR1, TMEM91, GDPD5, TCN2, AKAP1, TMEM143, WFIKKN2, DLL3, GALT, AGRN, ACOT2, SHANK3, CPT1C, COQ8A, TMEM121B, NCAN, CDC42BPG, KHNYN, ADA2, HMGCL, KCNC4, ARMC12, KCNJ6, APOE, CASKIN2, ANKRD29, MACF1, RIC3, MTHFSD, NBPF10, CRYGS, BMP8B, VILL, CLK3, CHRNA10, SLC25A45, DUSP28, VCAM1, NHLH1, COQ6, DGCR2, FHOD3, TRPM4, CYTH2, ATOH8, PABPN1, PRICKLE4, ARHGEF2, MROH6, ADCY5, CHRNE, SCPEP1, ZNF763, ATP2A2, ERBB2, SYNE1, SKOR1, CUL7, WDR13, GARIN5A, CRMP1, GNPTG, SREBF1, PCDHGB1, MELTF, HOXB6, INSM1, SYCE2, TMEM63A, PARM1, RILP, MACO1, PLA2G6, PC, ZSCAN22, ZNF428, TMEM150A, MARF1, PRPH2, RSKR, RHBDL1, SRCIN1, SHANK1, PKDREJ, RCCD1, ROM1, CFAP58, ITGA6, ACOX2, P2RX5, PRSS27, BTBD17, IGF2R, IL11RA, KIAA1614, ACAD10, GDPGP1, PHEX, ACAP3, JAM3, SIDT2, SH2B1, TMEM120A, PLEKHA6, OSBPL2, ISYNA1, OGG1, PLIN5, OSBP2, ABCA7, ATG7, ZSCAN9, EZH1, TRABD2B, STK31, NINL, CORO7, CLDN5, SIRPA, CRTAP, STARD8, ARMH1, LAMB2, KAT8, CTDSP1, CEBPD, HHATL, CTIF, PHAF1, SLC4A8, NFRKB, PYROXD2, UGT3A1, TNN, GRIN2D, CLK2, NES, PRRT4, PIGZ, UBA7, ERGIC3, SCN4A, SCUBE2, PARP10, MEIS3, CHKB, TMEM42, TEN1, ASPNAT, AHDC1, FNBP1, NEO1, SCRN2, BEGAIN, TRIM66, ZFYVE1, ASB16, FKBP9, FAAH, HDAC4, DOCK8, INO80B, ALS2, NDST2, ABCD1, RARG, PGGHG, CX3CL1, IFI27, MYH1, STK38, TRPT1, CMTM5, ADAM33, EEIG1, CARMIL3, MPND, SRPX, PEX5, APBA3, MYH2, SLC16A12, DGKD, PYCARD, MXRA8, CD37, NSMF, SDR39U1, MAGED1, PHLDB1, SWSAP1, ASS1, CLSTN2, TMEM63B, ARHGEF10L, CHRNA1, PCDHGB3, NLGN2, RPRM, PACS2, CERS4, SLC25A34, HES6, CYP20A1, ADAMTS13, TNS1, DDIT4L, PCDH12, TMC6, TMEM132E, DEPDC5, YJU2B, SLC39A11, MAU2, SH2D3C, RBKS, ADAMTS14, PBXIP1, ZNF699, WDFY3, TPCN1, PWWP3A, C8orf82, ZNF76, DRP2, ZNF7, ACADS, TMEM94, PDE7B, DHRS7, SLC2A4, RNF122, SULF2, DHX58, COL11A1, HERC1, TMEM63C, PLEKHG3, HDAC10, ST6GALNAC6, CRTC3, FAM193B, STIM1, PPP1R12C, SSTR2, ZNF618, ZNF425, MVD, GALNT17, VXN, PYGL, PLB1, TRAF4, TRAPPC9, ALOX12, C16orf89, SPATA6L, MROH7, LZTS2, PDPK1, HEPH, LAMB1, VWA5A, ACCS, C3orf62, ACAA1, ENDOV, FBXO17, SPTB, KLHL35, MVK, TMEM25, SEMA4A, PROCA1, BGLAP, SARS2, TEKTIP1, NPB, MMP25, LTK, ASPN, GOLGA8B, CUL9, C22orf23, ALG11, RGS12, ABHD14B, TMEM150C, BCL2L2, PPARGC1B, TCF25, DIS3L2, MPPE1, KANSL3, CSRNP2, NGFR, CACNA1B, ENTPD5, DCAF11, SRPX2, CYP27A1, IGSF22, NCSTN, SORCS2, MRC2, TBC1D24, SNX21, ITM2C, HDAC6, ANKRD23, NHLH2, NBPF20, ITGA7, CLCN2, PCDH19, LUC7L, NBPF11, MAN2B2, NPAS1, IFIT3, YPEL4, MYL3, CCL2, EFS, SUOX, BSN, MMP15, EPHB3, CSAD, RDH5, OS9, TSPAN14, TRADD, ATP9B, WASHC1, TMEM216, LAPTM4A, AVIL, CDK5RAP3, PCDHGA3, COL1A2, PACSIN1, ARHGEF17, MYH3, PHF24, MMRN2, B9D1, MYCBP2, FAM43A, PCDHGC3, OCA2, MICAL1, LRSAM1, TPSG1, DOCK3, PNKD, PCDHB3, CDHR1, ACAD8, ROBO3, POLR3E, FBXL15, TBC1D17, SMPD3, CPT1B, ASIC4, EVI5L, BTBD19, TBC1D10A, NFASC, CRTC1, SEPTIN1, TNK2, C1orf54, FCGRT, GPC6, CD40, GNPTAB, MGAT3, CDH3, TSSK4, CEMIP, IQCN, PABPC1L, ZSWIM8, ZNF773, JAKMIP3, NEK8, SLC46A1, RAB42, TMEM80, MYL5, CELSR2, SLC6A9, RYR1, SRL, CEL, TRAPPC14, TBC1D10C, SLC22A23, IRGQ, STK25, LRP8, PSAP, SYT1, SNX33, FLNC, MOCS1, PCDHGA2, GPR78, NICN1, MYMK, TNFRSF25, PCDHGB6, BOC, TJAP1, CAMK2B, FITM2, DRC3, LCAT, ADAMTSL4, RNF24, TMEM132A, ZBTB17, CNTN2, ABCA1, TMEM164, ZFHX2, SNED1, MMP17, ALPK3, OBSL1, ACOT11, CELF3, IFT27, ECHS1, GABRG3, SLC13A4, FAM149A, ARMH4, SLC16A5, ELMO3, GALNS, SELENOI, LRRC66, C2orf92, GOLGA2, SAMD14, TSC2, GTF2IRD2B, KCNK6, CHST7, SYNGR2, MZF1, SLC18A1, MAS1, C6orf89, CIRBP, ARVCF, ERMP1, SCNN1D, MGAT5B, CAPS, PGAM2, FBXL8, CDK10, HDAC11, RIC8B, PTGDR2, CCDC78, GGT7, GRM4, RAB3IL1, CD160, TRPV1, KCNJ12, WDR91, DPM3, PSKH1, NTNG1, CUEDC1, P2RX1, NOTCH3, EFNA4, PKDCC, MAP4K1, INHBE, TENM4, HGFAC, KLKB1, LRP1, AKAP8L, PAQR6, SLC22A31, AMPH, VPS28, SPMIP1, SLC35E3, ATP2A1, TTLL3, NXPH3, NBPF14, PCOLCE, COQ8B, CNNM3, TMEM205, FAM186B, EME2, ADORA1, DENND6B, BMPER, ENDOG, PARP6, GPC2, AKIP1, ZNF687, RGL4, CRB2, IDUA, ZNRF1, MYH7B, TF, LMF1, CRAMP1, DHRS12, CCDC159, SLC38A3, LFNG, EHBP1L1, AKT2, FBXO42, TLX3, ZSCAN29, QRICH2, NAXD, SLC27A3, LDB1, IRF9, RNF214, PCED1A, PHF1, FRY, APOC1, SEMA6C, NUMA1, DLEC1, RAPGEF1, SIRT3, CNPY4, TTC21A, TMEM198, PHKA2, CAPN3, FBXL16, DDX60, GP1BA, TMEM44, MFAP4, COLGALT2, ACO2, ST3GAL3, PCSK4, FAM78B, DLGAP3, ENO3, PTCH2, CHRNG, MYH13, ASB1, PCDHGA10, PCDHGA4, NDUFB9, BANP, GPR108, DOCK1, LCNL1, CADPS, RAD52, KREMEN2, MAGEL2, ARMCX4, JAG2, DHCR7, CPLX2, PCDHGC5, METTL3, CZIB, LIME1, RTN4RL2, ANO5, PKD1, MEGF6, GP1BB, DENND1A, SLC30A3, TSPAN9, C1QTNF6, PTPRA, LAMA3, CACNA1A, MMP11, CCS, PTOV1, SLC2A10, TMEM204, NPIPA1, COL23A1, TMEM39A, SH3PXD2B, GSG1, SLC49A3, AGAP5, PLXNB1, MAP6, CCDC40, LENG9, MMP2, MX1, PCDHGB5, DCAF8, DTX3, CELF6, RTL1, SLC29A2, SLC27A1, NYAP1, ZNF512B, CHST2, ZDHHC11, HAPLN3, HOOK2, UBAP1L, SLC36A1, SYNGR1, PLD3, PLOD1, DNAJB13, KIAA1549, SLC9A7, HMG20B, COL5A2, F3, SLC26A1, PDXK, TMEM88, ATXN7L2, GRB10, ABCC6, EEFSEC, ZNF74, PTPRS, EFNB1, AKAP17A, USP43, MKNK1, INSR, THBS3, CDH15, LPIN3, SAP25, UNC5C, BMP1, ERN1, PNCK, TMEM130, PCDHGA5, YJEFN3, TMEM131L, GDPD3, ADRA1D, FBLN7, PER1, OBSCN, RGS11, DLG4, GTF2IRD2, RPL10, FRMPD3, CD34, TP73, CYB5R1, MAPK8IP3, MANEAL, SPACA6, CHRNB2, AGER, NPHP3, TMEM145, REM2, NPFF, SLCO3A1, KIF5A, WBP1L, PLCD1, EFHD1, QTRT1, ZNF266, DCHS1, CYS1, BCR, ZNF79, TAMALIN, NBPF26, DCC, S1PR5, SPIRE2, CABYR, STRA6, GAS6, SVOP, RAPGEFL1, SEZ6L2, CCR10, BBC3, SLC6A12, CLCC1, AGAP4, ACIN1, DNAH17, C2CD3, ALX3, CA3, ZER1, ZNF688, GAL3ST4, FUCA1, PRRT3, RSAD1, SCART1, ITPKC, PLEKHH3, MBD6, FZD9, PADI2, LAMC3, GPC4, PCDHGA6, CARD14, NATD1, SEPTIN5, ZCWPW1, PRICKLE2, TMEM120B, GPR35, C5AR1, SLC41A1, MORN1, KIFC2, SGSM2, NBR1, MYO18A, REEP2, BRSK2, DNM1, ELFN2, SPTBN1, SRRM4, STARD10, LYSMD2, CDK3, MADD, TTBK1, PHYKPL, FAM131A, SH3GLB2, FHDC1, INPP5J, IL17D, MAGEH1, KDM4B, PCDHGA1, KATNIP, IFI27L1, DNAAF8, KNDC1, DNAJC16, GAA, RNF207, VMAC, OVGP1, UCP3, HSPG2, IGSF21, DNAJC4, SOD3, GPC1, ALDH4A1, RPUSD4, ZNF333, SLC9A2, SLC19A1, WDR59, ZNF581, BCO2, MYO15A, D2HGDH, THSD7A, FADS2, NCKAP5L, DCDC2B, SLC37A1, CORO2B, RUNDC3A, ZIC2, CPZ, UNC13B, COL27A1, SELPLG, LRRC56, KIAA0513, SEPTIN9, SGSM3, RYR3, CCDC183, SLC18A3, TMEM134, ANKLE1, NYNRIN, SLC35E2B, ISLR, CHRNA3, DLK2, GJB2, RIPOR3, IGSF9, FREM1, GRIPAP1, SMG5, NPIPA3, TMEM187, FHL1, POLL, ITIH3, VPS13D, PPP1R16A, TUBGCP4, NPIPB15, DRC5, SLC29A3, PSMG4, MYO1F, CATSPERG, LRP2BP, IFFO1, TXNRD3, SLC2A11, ADGRE5, ADORA2A, TRMT44, KLHL22, BACE1, GLIS2, QTGAL, CCDC120, TUBGCP6, CCDC57, COL9A1, GPRC5C, CYB561D1, SLC9A3, SHFL, STK36, DOCK6, MPV17, IGSF8, ZNF500, PACSIN3, PCDHGB4, MAVS, PINLYP, C19orf18, TREH, HCAR1, MST1, ARRDC1, MUSK, NRBP2, LRTM1, MAPK8IP2, PLCL2, ARSA, COL18A1, ELL3, SHISA7, HSD17B8, FBXW4, GPAT2, NDUFS2, LAPTM5, ZBTB48, CACNB3, MTMR4, RASGEF1B, CD46
Column: elife-76649-supp1.xlsx-15_FILT-0_2-cluster-7-ensembl

Paper: PMC9377800 (part 5 of 8)
